Gene lists read by software from the paper's tables and supplementary files (Rummagene). Names were converted to human gene symbols, whatever the organism studied; row order is not kept.

Genes (6): RPS13 RPS17 RPS18 RPS21 RPS23 RPS5
Column: SC-016-D5SC05781G-s001.pdf-0-S2

Paper: PMC12587177
